Paper: PMC5831909
Gene lists read by software from the paper's tables and supplementary files (Rummagene). Names were converted to human gene symbols, whatever the organism studied; row order is not kept.

Column: ncrna-02-00007-s001.docx-0-Gene_Name
Caption: expression was higher in normal melanocytes and 12 paRNAs’ expression was higher in melanoma (**Table S1 supplementary data**)  Click here for additional data file
Genes (46): PIH1D1, SCGN, KLRD1, HOXA7, LYPLA2, UBXN1, POLR2E, XBP1, DDA1, SFXN1, FBP2, WFDC2, DDX18, PLA2G1B, TASL, MMP11, FBXO17, RPS4Y1, APRT, ISOC2, HMG20A, PGAM1, FRAT1, OAS1, DRG2, TRMT112, ARL2, LALBA, SHROOM2, GSDME, TTC38, TYR, AVPI1, PLEKHO1, POU4F2, SNX2, TMSB10, GABARAP, DDX25, BORCS6, NOP10, CDK2AP2, C1QB, GNRH2, MRPL22, UBE2L6
